Paper: PMC3664578 (part 7 of 11)
Gene lists read by software from the paper's tables and supplementary files (Rummagene). Names were converted to human gene symbols, whatever the organism studied; row order is not kept.

Column: pone.0064868.s002.xlsx-Fig5-Table5_6-Brune_et_al_genes_decreased_in_HRS_v_normal_GC_centrocytes_FC_2_n_1613
Genes (1501): ABAT, ABHD18, ABHD3, ABI1, ABLIM1, ABRAXAS2, ACADM, ACAP2, ACBD3, ACSL5, ACTL6A, ACTR10, ACTR2, ACTR3, ADA, ADAM28, ADARB1, ADAT1, ADD1, ADD3, ADGRG5, ADNP, AFF3, AFF4, AFTPH, AGGF1, AGL, AGO4, AGPAT5, AICDA, AIM2, AKAP10, AKAP11, AKAP17A, AKAP19, ALDH18A1, ALDH5A1, ALG13, ALG6, ALMS1, ALOX5, AMD1, AMFR, AMIGO2, AMZ2, ANAPC16, ANAPC5, ANAPC7, ANGEL2, ANKHD1, ANKRD10, ANKRD13A, ANKRD17, ANKRD27, ANKRD44, ANLN, ANP32A, ANP32B, ANP32E, AP1S2, AP3M1, AP5M1, API5, APPBP2, ARFGEF2, ARHGAP17, ARHGAP19, ARHGAP35, ARHGAP9, ARHGDIB, ARHGEF18, ARHGEF6, ARHGEF7, ARID1A, ARID1B, ARID4B, ARL5A, ARMC1, ARMC8, ARPC5, ASAP1, ASB13, ASH1L, ASNS, ASPM, ATAD1, ATAD2, ATF1, ATF2, ATF7IP2, ATG2B, ATM, ATMIN, ATOSA, ATP10D, ATP2A2, ATP2A3, ATP2B1, ATP5MG, ATP6V1C1, ATP8A1, ATRX, ATXN10, ATXN7, AVL9, AZIN1, B3GLCT, BACH2, BAIAP2L1, BANK1, BARD1, BAZ2B, BBX, BCAR3, BCKDHB, BCL11A, BCL6, BCL7A, BCLAF1, BCOR, BDP1, BICD1, BICRAL, BIK, BKGD, BLK, BLM, BLNK, BLOC1S6, BMI1, BMP2K, BNIP2, BNIP3L, BOD1L1, BPNT1, BPTF, BRD4, BRD7, BRI3BP, BRIP1, BRWD1, BTAF1, BTBD7, BTG1, BTG2, BUB1, BUB1B, BUB3, C1orf52, C21orf91, C2CD3, C2CD5, C2orf42, C2orf69, C5orf34, C6orf62, CABLES2, CADPS, CAMK2D, CAND1, CAP1, CAPRIN1, CAPZA1, CARD8, CASP2, CBFA2T3, CBFB, CBL, CBX3, CCAR1, CCDC69, CCDC82, CCDC88A, CCNA2, CCNB1, CCNB2, CCNC, CCNDBP1, CCNG2, CCNI, CCNL1, CCNT2, CCP110, CD180, CD19, CD1C, CD1D, CD22, CD24, CD2AP, CD38, CD53, CD72, CD79B, CDC16, CDC40, CDC5L, CDC73, CDCA2, CDCA7, CDK1, CDK12, CDK13, CDK19, CDK5RAP2, CDKN2C, CDV3, CELF1, CENPC, CENPE, CENPF, CENPK, CENPN, CENPU, CEP152, CEP170, CEP192, CEP20, CEP350, CEP41, CEP44, CEP57, CEP63, CEP68, CEP85L, CETN3, CFAP251, CFDP1, CGGBP1, CHD6, CHD9, CHRAC1, CHTOP, CKAP2, CLASP2, CLCN3, CLEC2D, CLIC4, CLINT1, CLK4, CLPX, CLTA, CLTC, CMPK1, CMPK2, CNOT1, CNOT2, CNOT6, CNOT7, CNOT8, CNST, COBLL1, COL4A3, COPS4, COPS5, CORO1A, COX11, COX15, CPM, CPNE3, CPNE5, CR1, CR2, CRBN, CREB1, CREBBP, CREBRF, CREBZF, CRLF3, CRYZ, CSE1L, CSK, CSNK1A1, CTCF, CTDSPL2, CTPS2, CTR9, CUL1, CUL3, CUL4A, CUL4B, CUX1, CXCR4, CXXC5, CYB5R4, CYFIP2, CYP2R1, CYRIB, DAAM1, DAZAP2, DBF4, DCAF12, DCAF6, DCK, DCLRE1C, DCP2, DCPH1, DDI2, DDX17, DDX20, DEF8, DEK, DENND10, DENND1B, DENND5B, DENND6A, DENR, DEPDC1, DESI2, DGKD, DHFR, DHRS9, DHX15, DHX40, DIAPH3, DICER1, DIDO1, DIP2A, DIS3L2, DLAT, DLG1, DLGAP5, DMD, DMTF1, DMXL1, DNAJB14, DNAJC10, DNAJC9, DNASE1, DNHD1, DNM1L, DNMT1, DOCK11, DOCK8, DOK3, DOK7, DONSON, DPP8, DPY19L3, DR1, DRAM2, DTNBP1, DTX1, DYRK1A, DZIP3, E2F2, E2F5, E2F7, E2F8, EAF2, EBAG9, EBF1, ECT2, EDEM1, EDRF1, EFHC1, EGLN1, EGR1, EHMT1, EID1, EIF1B, EIF2A, EIF2AK2, EIF2AK3, EIF3A, EIF4E, EIF4ENIF1, EIF4G2, ELF1, ELK3, ELK4, ELOVL5, ELP1, EMB, EML6, ENDOD1, ENOPH1, ENTPD4, EP300, EP400, EPC1, EPS15, ERBIN, ERP27, ERP44, ETNK1, ETS1, EVI2B, EXOC1, EXOC5, EYA3, EZR, FADS3, FAM107B, FAM117B, FAM120A, FAM13B, FAM167A, FAM241A, FAM3C, FAM43A, FAM76B, FANCA, FANCI, FBXO11, FBXO21, FBXO3, FBXO38, FBXO5, FBXW2, FBXW7, FCHSD2, FCRL1, FCRL2, FCRL3, FCRL5, FCRLA, FCRLB, FEZ1, FGD6, FKBP14, FLI1, FMNL3, FMR1, FNBP1, FOXJ3, FOXN3, FOXO1, FOXP1, FRA10AC1, FUBP1, FYTTD1, G3BP2, GABPA, GABPB2, GALNT14, GARRE1, GATM, GCC2, GCH1, GCHFR, GCNT2, GCSAM, GEN1, GGA2, GGNBP2, GID8, GIT2, GKAP1, GLCCI1, GLIPR1, GMCL1, GMEB1, GMFB, GMNN, GNA13, GNB1, GNB4, GNPAT, GOLGA8A, GOLGA8H, GOLM2, GOLPH3L, GPALPP1, GPAM, GPATCH8, GPBP1, GPBP1L1, GPCPD1, GPER1, GPR160, GPR18, GPSM2, GRAPL, GRK3, GSAP, GSPT2, GTF2A1, GZF1, H2AZ2, HACD2, HADH, HAT1, HAUS1, HAUS3, HAUS8, HDAC1, HDAC9, HDHD2, HECA, HECTD1, HECTD4, HELLS, HELQ, HELZ, HERC2, HERC4, HERPUD1, HGSNAT, HHEX, HIF1A, HIP1R, HIVEP3, HLA-DOA, HLA-DOB, HLA-DPA1, HLA-DQA1, HLTF, HMCES, HMG20A, HMGB1, HMGB2, HMGCR, HMGN1, HMGN2, HMGN4, HMMR, HNRNPA2B1, HNRNPA3, HNRNPC, HNRNPD, HNRNPH3, HNRNPM, HNRNPR, HNRNPU, HOOK3, HP1BP3, HPS3, HS2ST1, HSPA5, HSPA8, HTATSF1, HTR3A, HYCC1, IBTK, IDE, IDI1, IFI16, IFNLR1, IFT80, IGL, IKZF1, IKZF3, IL16, IL4R, ILF3, ING3, INIP, INPP5A, INPP5D, INPP5F, INTS6, INTS8, INVS, IPO5, IPO8, IQCB1, IQGAP1, IRAG2, IREB2, IRF8, IRS1, ITGAE, ITGB1, ITGB3BP, ITPKB, ITPR1, ITPR3, ITSN2, JAK1, JAZF1, JCHAIN, JMJD1C, KANK1, KANK2, KAT2B, KAT6B, KATNAL1, KBTBD8, KCNK12, KCNMB4, KCNQ5, KCTD18, KCTD9, KDM2A, KDM3A, KDM4B, KHDRBS1, KIAA1143, KIDINS220, KIF11, KIF14, KIF15, KIF20A, KIF23, KIF4A, KIF5B, KIZ, KLF10, KLF12, KLHDC2, KLHL14, KLHL24, KLHL29, KLHL42, KLHL5, KLHL6, KMT2A, KMT2C, KMT2E, KMT5B, KNL1, KNTC1, KPNA3, KRAS, KRCC1, KRR1, LANCL1, LAPTM5, LARP4B, LARP7, LARS1, LAT2, LBR, LCK, LCOR, LCORL, LCP1, LEAP2, LEMD3, LGALS8, LILRB1, LMBRD1, LMBRD2, LMO2, LNPEP, LONRF1, LOXL2, LPAR5, LPIN1, LPP, LPXN, LRBA, LRCH1, LRCH3, LRIG1, LRIG2, LRRC40, LRRC58, LRRFIP1, LSM14A, LUC7L2, LUC7L3, LY86, LYL1, LYN, LYPLA1, LYPLAL1, LYRM7, LYSMD2, MACROD2, MACROH2A1, MAD2L1, MAGED1, MALT1, MAML3, MAN1A2, MAN2A1, MAP3K1, MAP3K2, MAP3K8, MAP4K1, MAP4K4, MAPK1, MAPK14, MAPRE2, MARCHF7, MARCHF8, MARCKSL1, MARF1, MAST3, MASTL, MATR3, MBD2, MBD4, MBNL1, MBNL3, MCFD2, MCTP2, MCUB, MDC1, MDFIC, MDM4, MED13, MED14, MED23, MED4, MED6, MEF2A, MEF2C, METAP2, METTL21A, METTL3, MFAP1, MFN1, MICAL3, MICU2, MIOS, MIS18BP1, MKI67, MLH1, MLXIP, MME, MOB1A, MOB1B, MOB3A, MON1B, MPHOSPH9, MRFAP1L1, MRPS31, MRS2, MS4A1, MS4A7, MSANTD2, MSH6, MSI2, MTCL2, MTDH, MTF2, MTMR1, MTMR12, MTO1, MTREX, MTX3, MYBL1, MYBL2, MYCBP2, MYEF2, MYNN, MYO9A, MYRIP, MYSM1, MZB1, N4BP2L2, NAA38, NAA50, NANS, NAP1L1, NASP, NBPF10, NCAPG, NCOA2, NCOA3, NCOR1, NDC1, NDC80, NDE1, NEDD9, NEIL1, NEK4, NEMF, NEMP1, NET1, NFAT5, NFATC1, NFATC2, NFATC2IP, NFATC3, NFX1, NGLY1, NIBAN1, NIBAN3, NIN, NKTR, NLK, NLRC3, NLRP4, NOA1, NOL9, NPAT, NPIPB3, NR2C2, NR3C1, NRBF2, NRDC, NSD2, NSF, NSMCE4A, NSRP1, NT5C2, NUCKS1, NUDT21, NUF2, NUP133, NUP153, NUP160, NUP205, NUP210, NUP88, NUSAP1, NXT2, ODC1, OFD1, OGA, OGFRL1, OGG1, OGT, OMA1, ORAI2, OSBPL10, OSBPL11, OSBPL3, OSBPL8, OTUD1, P2RX5, P2RY12, P2RY8, PABIR2, PAG1, PAIP2, PAK2, PAN2, PAN3, PANK1, PANK3, PAPOLA, PARP1, PARP2, PAWR, PAX5, PAXBP1, PAXIP1, PBK, PCED1B, PCGF5, PCM1, PCMTD2, PCNP, PCNT, PDCD6IP, PDE7A, PDE8B, PDGFD, PDIA3, PDK1, PDK3, PDS5A, PDS5B, PELI1, PER2, PEX5, PHAX, PHC3, PHF10, PHF14, PHF3, PHF6, PHIP, PHKB, PHTF2, PIAS1, PIGB, PIGG, PIK3AP1, PIK3C2A, PIK3C2B, PIKFYVE, PIP4K2A, PLCG2, PLCL2, PLEKHA2, PLEKHF2, PLK4, PLPBP, PM20D2, PMAIP1, PMS1, PNISR, PNN, PNOC, PNPLA8, POLD4, POLE2, POLE3, POLH, POLQ, POLR1D, POLR1F, POLR2J2, POLR3E, POT1, POU2AF1, POU2F1, POU2F2, PPIP5K2, PPM1B, PPM1D, PPM1K, PPP1CB, PPP1CC, PPP1R12A, PPP1R15B, PPP1R16B, PPP2CA, PPP2R3C, PPP2R5C, PPP2R5E, PPP3CA, PPP3CB, PPP4R2, PPP4R3B, PPP6R3, PRC1, PRDM15, PRDM2, PRKACB, PRKAR1A, PRKCB, PRKD2, PRKD3, PRKRA, PRKRIP1, PRP4K, PRPF38A, PRPSAP2, PRRC2C, PSIP1, PSMD6, PSME3IP1, PSPC1, PSRC1, PTAR1, PTBP2, PTBP3, PTEN, PTGS1, PTK2, PTP4A2, PTPN11, PTPN2, PTPN7, PTPRC, PTPRS, PUM1, PUM2, PUS10, PXDN, PXK, PYROXD1, QKI, QPCT, QRSL1, QSER1, QSOX2, R3HDM1, RAB11FIP1, RAB3GAP2, RAB4A, RABEP1, RABGAP1, RABGAP1L, RAD17, RAD21, RAD23B, RAD51AP1, RAI1, RALBP1, RALGAPB, RALGPS2, RANBP2, RANBP9, RAP2A, RAP2C, RAPGEF5, RAPGEF6, RASA2, RASAL1, RASGRP3, RASSF2, RASSF6, RB1, RBAK, RBBP4, RBBP6, RBBP7, RBBP8, RBL2, RBM12, RBM14, RBM15, RBM17, RBM25, RBM26, RBM33, RBM39, RBM5, RBM6, RBM8A, RBMX, RC3H1, RC3H2, RCAN3, RCBTB1, RCBTB2, RCCD1, RCHY1, RCOR1, RCSD1, REL, RERE, RESF1, REST, REV1, REV3L, RFC1, RFC3, RFTN1, RFX7, RGL2, RGS13, RHOH, RHOQ, RIC1, RICTOR, RINT1, RIOK3, RIPOR2, RMC1, RMI1, RMI2, RNASEL, RNF103, RNF111, RNF138, RNF141, RNF168, RNF20, RNF6, RNFT1, RNFT2, RNGTT, ROCK1, RPA1, RPF1, RPL15, RPRD1A, RRAS2, RRM1, RRM2B, RSRC2, RSRP1, RTN4IP1, RUBCN, RUBCNL, RUFY3, S100PBP, S1PR2, SACK1D, SACM1L, SAMD4B, SAP30L, SAXO6, SBF1, SBNO1, SCAF11, SCAF4, SCAF8, SCLT1, SCRN1, SCYL2, SDE2, SEC14L1, SEC23A, SEC24B, SEC31A, SEC62, SEC63, SEL1L3, SENP1, SENP6, SEPTIN6, SEPTIN7, SEPTIN9, SERP2, SERTAD2, SET, SETBP1, SETD2, SETD5, SETD7, SETDB2, SETX, SF3B1, SFPQ, SGMS1, SGPP1, SH3BGRL, SH3BP5, SH3GLB1, SH3KBP1, SH3RF1, SH3YL1, SHCBP1, SHROOM3, SIAH2, SIRT1, SKAP2, SKIC3, SLBP, SLC12A2, SLC15A2, SLC15A4, SLC16A6, SLC1A1, SLC1A4, SLC25A36, SLC25A40, SLC25A46, SLC2A5, SLC30A4, SLC35A1, SLC35A3, SLC35B3, SLC35D1, SLC35E2B, SLC38A1, SLC41A1, SLC4A8, SLC5A3, SLC6A16, SLC7A6, SLCO3A1, SLMAP, SLTM, SLU7, SLX4, SMAD2, SMAD5, SMAP1, SMARCA4, SMARCA5, SMARCC1, SMARCE1, SMC1A, SMC2, SMC3, SMC4, SMCHD1, SMG1, SMIM14, SMIM15, SMIM20, SNAP23, SNRK, SNRNP200, SNRPA1, SNX2, SNX22, SNX29, SNX3, SNX30, SNX5, SOCS4, SON, SORL1, SOS1, SOS2, SP140, SP2, SP3, SPATS2, SPEN, SPG11, SPINK2, SPOPL, SPRED2, SPTLC1, SREK1, SRP72, SRP9, SRSF10, SRSF11, SRSF2, SRSF3, SRSF4, SRSF6, SSBP2, ST6GAL1, STAG1, STAG2, STAP1, STK17A, STK17B, STK26, STK39, STK4, STK40, STMN1, STRBP, STS, STT3B, STX7, SUCLA2, SUCLG2, SUDS3, SUGCT, SUGP2, SUPT20H, SUPT7L, SUSD3, SUZ12, SWAP70, SYBU, SYK, SYNCRIP, SYNE1, SYNE2, SYNE3, SYNJ2BP, SYNRG, SYPL1, SYT17, SYTL1, SYVN1, TACC1, TAF11, TAF2, TAF5, TAF7, TAGAP, TAOK3, TAPT1, TARDBP, TASOR, TASOR2, TBC1D1, TBC1D5, TBCK, TBL1X, TBL1XR1, TCEA1, TCERG1, TCF12, TCF3, TCF4, TCFL5, TCHP, TCL1A, TDP2, TENT2, TERF2, TERF2IP, TFAM, TFB2M, TFDP1, TGFBR1, THAP12, THOC2, THSD4, TIA1, TIMELESS, TIMM23, TLE4, TLK1, TLR10, TM9SF3, TMED5, TMED8, TMEM123, TMEM131, TMEM131L, TMEM154, TMEM156, TMEM165, TMEM167A, TMEM209, TMEM243, TMEM245, TMEM263, TMEM267, TMEM268, TMEM64, TMOD2, TMOD3, TMPO, TMT1A, TMX3, TMX4, TNFAIP8, TNFRSF17, TNKS, TNRC6A, TNRC6B, TOMM20, TOP2A, TOP2B, TOP6BL, TOPBP1, TOR1AIP2, TOX, TPD52, TPGS2, TPM3, TPX2, TRA2B, TRAF5, TRAK1, TRAPPC2, TRAPPC8, TRIM13, TRIM22, TRIM33, TRIM38, TRIM6-TRIM34, TRIP11, TRMT13, TRMT5, TRMT61B, TSC1, TSNAX, TSPAN13, TSPYL1, TSPYL4, TSPYL5, TTC13, TTC14, TTC17, TTC3, TTC9, TTLL5, TTN, TTPAL, TUBGCP3, TUG1, TUT4, TUT7, TXLNG, TXNDC9, UBA2, UBA3, UBA6, UBE2D2, UBE2D3, UBE2G1, UBE2H, UBE2J1, UBE2Q2, UBE2R2, UBE3A, UBLCP1, UBP1, UBQLN1, UBQLN2, UBR1, UBR2, UBR5, UBR7, UCHL1, UFL1, UGCG, UGGT1, UGP2, UHMK1, UHRF1, UHRF2, UIMC1, UPF2, UPF3A, UPF3B, USO1, USP1, USP16, USP22, USP24, USP32, USP33, USP34, USP6NL, USP7, USP9X, USPL1, UTP14C, UTP23, VAMP1, VAV3, VCPKMT, VEZF1, VEZT, VGLL4, VMA21, VNN2, VPREB3, VPS13A, VPS13C, VPS26A, VPS4B, VRK1, VTA1, WAC, WAPL, WASF3, WASHC4, WDR11, WDR19, WDR26, WDR76, WEE1, WIPF1, WTAP, XIAP, XPNPEP3, XPO1, XYLT1, YLPM1, YME1L1, YTHDC1, YTHDC2, YTHDF2, YWHAB, YWHAZ, YY1, ZBED5, ZBTB1, ZBTB11, ZBTB14, ZBTB18, ZBTB20, ZBTB25, ZBTB38, ZBTB44, ZC3H11A, ZC3H4, ZC3HAV1, ZCCHC10, ZCCHC7, ZCCHC8, ZDHHC17, ZEB1, ZFAND4, ZFAND6, ZFP36L1, ZFP62, ZFP90, ZFP91, ZFR, ZHX2, ZKSCAN5, ZKSCAN7, ZMAT1, ZMIZ1, ZMYM2, ZMYM4, ZNF106, ZNF107, ZNF12, ZNF141, ZNF143, ZNF226, ZNF24, ZNF264, ZNF280D, ZNF281, ZNF292, ZNF302, ZNF318, ZNF346, ZNF367, ZNF395, ZNF397, ZNF398, ZNF430, ZNF439, ZNF44, ZNF506, ZNF512, ZNF518A, ZNF529, ZNF532, ZNF571, ZNF573, ZNF586, ZNF600, ZNF608, ZNF627, ZNF638, ZNF652, ZNF655, ZNF70, ZNF700, ZNF721, ZNF738, ZNF75A, ZNF776, ZNF789, ZNF827, ZNF83, ZNF84, ZNF85, ZNF91, ZRANB2, ZSCAN18

Column: pone.0064868.s002.xlsx-Fig5-Table5_6-Top_640_genes_decreased_n_640
Genes (600): ABI1, ABLIM1, ACADM, ACAP2, ACTL6A, ACTR10, ACTR3, ADAM28, ADARB1, ADD3, ADGRG5, ADNP, AFF3, AICDA, ALDH5A1, ALG13, ALOX5, AMIGO2, AMZ2, ANAPC16, ANGEL2, ANKRD13A, ANKRD44, ANP32E, AP5M1, ARFGEF2, ARHGAP19, ARHGEF7, ARID1A, ARID4B, ARL5A, ASB13, ASH1L, ASPM, ATF1, ATM, ATOSA, ATP10D, ATRX, ATXN10, ATXN7, BACH2, BAIAP2L1, BANK1, BARD1, BCAR3, BCL11A, BCL6, BCLAF1, BICRAL, BIK, BLK, BLNK, BLOC1S6, BOD1L1, BPNT1, BPTF, BRI3BP, BTAF1, BUB3, C2orf42, C6orf62, CAMK2D, CAPZA1, CARD8, CASP2, CBFB, CBL, CCDC69, CCDC88A, CCNB1, CCNB2, CCNG2, CCNI, CCP110, CD19, CD22, CD38, CD72, CD79B, CDCA7, CDK1, CDK13, CDK19, CDKN2C, CDV3, CENPE, CENPU, CEP192, CEP350, CEP57, CFAP251, CGGBP1, CKAP2, CLIC4, CLTC, CORO1A, CPNE3, CR2, CREB1, CTCF, CUL3, CUX1, CXXC5, CYFIP2, DAAM1, DCAF12, DCK, DCLRE1C, DCP2, DCPH1, DEF8, DEK, DENND1B, DENR, DEPDC1, DESI2, DGKD, DHRS9, DHX15, DICER1, DMD, DMTF1, DMXL1, DNAJC10, DNASE1, DNM1L, DOCK8, DOK3, DOK7, DTX1, DYRK1A, E2F5, E2F8, EAF2, EBAG9, EBF1, ECT2, EDEM1, EDRF1, EHMT1, EIF2AK3, EIF3A, EIF4G2, ELK3, ELOVL5, EMB, EML6, ENOPH1, ENTPD4, EPS15, ERBIN, ERP27, ETS1, EVI2B, EYA3, EZR, FAM107B, FAM120A, FAM3C, FAM76B, FANCA, FANCI, FBXO11, FBXO5, FCRL1, FCRL2, FCRL3, FCRL5, FCRLA, FGD6, FLI1, FMR1, FNBP1, FOXO1, FUBP1, FYTTD1, GARRE1, GCSAM, GEN1, GGA2, GIT2, GKAP1, GMEB1, GMFB, GNA13, GNB4, GOLGA8A, GPBP1L1, GPR160, GPR18, H2AZ2, HACD2, HADH, HAUS1, HELLS, HELQ, HELZ, HERC4, HIF1A, HIP1R, HLA-DOB, HLA-DQA1, HLTF, HMCES, HMGB1, HMGB2, HMGN1, HMGN2, HMMR, HNRNPA3, HNRNPD, HNRNPH3, HNRNPR, HP1BP3, HPS3, HS2ST1, HYCC1, IFNLR1, IGL, IKZF1, INPP5D, IPO5, IQGAP1, IRAG2, IRF8, ITGB1, ITPKB, ITPR1, ITPR3, JAK1, JCHAIN, JMJD1C, KANK1, KAT6B, KATNAL1, KBTBD8, KCNK12, KCTD18, KIAA1143, KIF11, KIF15, KLF12, KLHDC2, KLHL14, KLHL24, KLHL29, KLHL42, KLHL5, KLHL6, KMT2C, KNL1, KRAS, KRCC1, LANCL1, LAPTM5, LAT2, LBR, LILRB1, LMO2, LNPEP, LOXL2, LPIN1, LPP, LRCH3, LRIG1, LRIG2, LRRFIP1, LSM14A, LYPLA1, LYPLAL1, LYSMD2, MAD2L1, MAML3, MAP3K8, MAP4K4, MARCHF8, MARCKSL1, MARF1, MATR3, MBD2, MBD4, MBNL1, MBNL3, MCTP2, MDFIC, MDM4, MED23, MEF2A, MEF2C, METAP2, MICU2, MIOS, MIS18BP1, MLH1, MME, MOB1A, MOB3A, MS4A1, MTDH, MTF2, MTMR12, MTO1, MYBL1, MYCBP2, MYSM1, NCOA2, NCOA3, NDC1, NDC80, NEIL1, NFATC1, NGLY1, NIBAN1, NIBAN3, NIN, NKTR, NLK, NLRC3, NLRP4, NOL9, NR2C2, NR3C1, NUF2, NUP153, NUP88, NUSAP1, OGA, OGFRL1, ORAI2, OSBPL10, OSBPL8, P2RX5, P2RY8, PAG1, PAIP2, PAN3, PANK3, PAPOLA, PAX5, PBK, PCED1B, PCM1, PCMTD2, PDE7A, PDGFD, PDIA3, PDS5A, PELI1, PER2, PHC3, PHF3, PHF6, PHIP, PHTF2, PIGB, PIK3AP1, PIKFYVE, PIP4K2A, PLCG2, PLEKHA2, PLEKHF2, PM20D2, PNISR, PNN, PNOC, PNPLA8, POU2AF1, POU2F2, PPM1K, PPP1CC, PPP2CA, PPP2R5C, PPP3CB, PRDM15, PRDM2, PRKAR1A, PRKCB, PRKD3, PRP4K, PRPSAP2, PSIP1, PSPC1, PTEN, PTK2, PTP4A2, PTPN11, PTPRC, PUM2, PXDN, PXK, RAB3GAP2, RABEP1, RABGAP1, RABGAP1L, RAD21, RAD23B, RAD51AP1, RALGPS2, RAP2C, RAPGEF6, RASA2, RASGRP3, RASSF2, RASSF6, RB1, RBBP4, RBM26, RBM33, RBM6, RBMX, RCAN3, RCBTB2, RCOR1, RCSD1, REL, RERE, RFC1, RFC3, RFTN1, RGS13, RHOH, RHOQ, RIPOR2, RMI2, RNF111, RNF6, ROCK1, RPA1, RRAS2, RSRC2, RUBCN, RUBCNL, RUFY3, S100PBP, SACK1D, SACM1L, SCAF11, SCAF4, SEC24B, SEC62, SEL1L3, SEPTIN6, SETD7, SETDB2, SETX, SF3B1, SGMS1, SGPP1, SH3BGRL, SH3BP5, SH3KBP1, SHCBP1, SKAP2, SKIC3, SLBP, SLC15A2, SLC15A4, SLC30A4, SLC38A1, SLC6A16, SLTM, SMAP1, SMARCE1, SMC1A, SMC2, SMC4, SMCHD1, SMG1, SMIM14, SNAP23, SNX29, SNX30, SNX5, SON, SORL1, SOS1, SP140, SP3, SPATS2, SPEN, SPG11, SPRED2, SRP9, SRSF10, SRSF11, SRSF2, SSBP2, ST6GAL1, STAG2, STAP1, STK17A, STK17B, STK39, STMN1, STRBP, STX7, SWAP70, SYBU, SYK, SYNE3, SYPL1, SYTL1, SYVN1, TAF5, TAF7, TAGAP, TAPT1, TASOR2, TBL1X, TBL1XR1, TCEA1, TCERG1, TCF4, TCL1A, TDP2, TERF2IP, TFDP1, TLE4, TM9SF3, TMED8, TMEM123, TMEM131, TMEM131L, TMEM154, TMEM167A, TMEM209, TMPO, TMT1A, TNFAIP8, TNFRSF17, TOP2A, TOP2B, TOP6BL, TOPBP1, TOX, TPD52, TRAF5, TRAK1, TRAPPC8, TRIM33, TRMT5, TSC1, TSPAN13, TUG1, TXLNG, UBA2, UBE2G1, UBE2J1, UBR5, UGGT1, UHMK1, UHRF2, UPF3A, USP1, USP24, USP34, USP6NL, USP9X, USPL1, VAMP1, VCPKMT, VEZT, VGLL4, VNN2, VPS13C, WAC, WASHC4, WDR11, WDR76, WEE1, WIPF1, XIAP, YTHDC1, YTHDC2, YWHAZ, YY1, ZBTB44, ZCCHC7, ZFAND6, ZFP36L1, ZHX2, ZMIZ1, ZNF106, ZNF141, ZNF292, ZNF367, ZNF439, ZNF529, ZNF532, ZNF600, ZNF627, ZNF655, ZNF700, ZNF721, ZNF75A, ZNF789, ZNF827, ZNF83, ZRANB2

Column: pone.0064868.s002.xlsx-Fig5-Table5_6-Top_484_genes_decreased_n_484
Genes (455): ABI1, ABLIM1, ACADM, ACAP2, ACTL6A, ACTR3, ADAM28, ADARB1, ADD3, ADGRG5, ADNP, AFF3, AICDA, ALG13, ALOX5, ANKRD13A, ANKRD44, ANP32E, AP5M1, ARHGEF7, ARID1A, ARID4B, ASB13, ASH1L, ASPM, ATM, ATOSA, ATP10D, ATRX, ATXN10, BACH2, BAIAP2L1, BANK1, BCAR3, BCL11A, BCL6, BCLAF1, BICRAL, BIK, BLK, BLNK, BLOC1S6, BOD1L1, BPNT1, BPTF, BRI3BP, BTAF1, BUB3, C6orf62, CAMK2D, CAPZA1, CARD8, CASP2, CBFB, CBL, CCDC69, CCNB2, CCNG2, CCNI, CD19, CD22, CD72, CD79B, CDCA7, CDK1, CDK13, CDK19, CDKN2C, CDV3, CENPE, CENPU, CEP57, CFAP251, CKAP2, CLIC4, CPNE3, CR2, CREB1, CUL3, CUX1, CXXC5, CYFIP2, DAAM1, DCAF12, DCK, DCLRE1C, DCP2, DCPH1, DEF8, DEK, DENND1B, DENR, DESI2, DHX15, DICER1, DMD, DMTF1, DMXL1, DNAJC10, DNASE1, DNM1L, DOCK8, DOK3, DOK7, DTX1, DYRK1A, E2F8, EAF2, EBAG9, EBF1, EDEM1, EDRF1, EHMT1, EIF2AK3, EIF4G2, ELK3, ELOVL5, EMB, EML6, ENTPD4, EPS15, ERBIN, EVI2B, EZR, FAM107B, FAM120A, FAM3C, FAM76B, FANCA, FANCI, FBXO11, FBXO5, FCRL1, FCRL2, FCRL3, FCRL5, FCRLA, FGD6, FNBP1, FOXO1, FYTTD1, GARRE1, GCSAM, GEN1, GGA2, GIT2, GKAP1, GNA13, GNB4, GPBP1L1, GPR160, GPR18, H2AZ2, HACD2, HIF1A, HLA-DOB, HLA-DQA1, HLTF, HMCES, HMGB1, HMGB2, HMGN1, HMGN2, HMMR, HNRNPA3, HNRNPD, HNRNPH3, HPS3, HS2ST1, HYCC1, IGL, IKZF1, INPP5D, IPO5, IRAG2, IRF8, JAK1, JCHAIN, JMJD1C, KANK1, KAT6B, KATNAL1, KBTBD8, KCNK12, KIAA1143, KIF11, KLF12, KLHDC2, KLHL14, KLHL24, KLHL29, KLHL5, KLHL6, KMT2C, KNL1, KRAS, KRCC1, LANCL1, LAPTM5, LAT2, LBR, LMO2, LNPEP, LOXL2, LPIN1, LPP, LRCH3, LRIG1, LRIG2, LSM14A, LYPLA1, LYPLAL1, MAML3, MAP3K8, MAP4K4, MARF1, MATR3, MBD2, MBD4, MBNL1, MBNL3, MCTP2, MDFIC, MDM4, MEF2A, MEF2C, METAP2, MICU2, MIS18BP1, MME, MOB1A, MOB3A, MS4A1, MTF2, MTMR12, MYBL1, NCOA2, NCOA3, NDC1, NEIL1, NFATC1, NGLY1, NIBAN1, NIBAN3, NIN, NLK, NLRC3, NLRP4, NR3C1, NUF2, NUP88, NUSAP1, OGA, OSBPL10, OSBPL8, P2RX5, P2RY8, PAG1, PAN3, PANK3, PAPOLA, PAX5, PCM1, PCMTD2, PDGFD, PDIA3, PDS5A, PHF3, PHF6, PHIP, PIK3AP1, PIKFYVE, PIP4K2A, PLCG2, PLEKHA2, PLEKHF2, PM20D2, PNISR, PNN, PNOC, PNPLA8, POU2AF1, PPP1CC, PPP2R5C, PPP3CB, PRDM15, PRDM2, PRKCB, PRKD3, PRPSAP2, PSIP1, PTEN, PTK2, PTP4A2, PTPRC, PUM2, PXDN, PXK, RABEP1, RABGAP1, RABGAP1L, RAD21, RALGPS2, RASA2, RASGRP3, RASSF2, RASSF6, RB1, RBM26, RBM33, RBM6, RBMX, RCAN3, RCBTB2, RCSD1, REL, RERE, RFTN1, RGS13, RHOH, RIPOR2, RMI2, RNF111, RNF6, ROCK1, RRAS2, RUBCNL, S100PBP, SACK1D, SACM1L, SCAF11, SEC62, SEL1L3, SEPTIN6, SETD7, SETDB2, SETX, SGPP1, SH3BGRL, SH3BP5, SHCBP1, SKAP2, SKIC3, SLBP, SLC15A2, SLC30A4, SLC38A1, SLC6A16, SLTM, SMC1A, SMC2, SMC4, SMG1, SMIM14, SNAP23, SNX29, SNX5, SON, SORL1, SOS1, SPEN, SPG11, SPRED2, SRP9, SRSF10, SRSF11, SSBP2, ST6GAL1, STAG2, STAP1, STK17A, STK17B, STK39, STMN1, STRBP, STX7, SWAP70, SYBU, SYK, SYNE3, SYPL1, SYVN1, TAF5, TAGAP, TAPT1, TASOR2, TBL1X, TCEA1, TCERG1, TCF4, TCL1A, TDP2, TLE4, TMED8, TMEM123, TMEM131, TMEM131L, TMEM154, TMPO, TMT1A, TNFRSF17, TOP2A, TOP2B, TOP6BL, TOPBP1, TOX, TPD52, TRAF5, TRAK1, TRMT5, TSC1, TSPAN13, TUG1, TXLNG, UBE2G1, UBE2J1, UGGT1, UHRF2, UPF3A, USP1, USP24, USP34, VAMP1, VCPKMT, VEZT, VGLL4, VNN2, VPS13C, WASHC4, WDR11, WDR76, WEE1, WIPF1, YTHDC1, YTHDC2, ZBTB44, ZCCHC7, ZFAND6, ZFP36L1, ZHX2, ZMIZ1, ZNF106, ZNF141, ZNF292, ZNF439, ZNF529, ZNF532, ZNF600, ZNF627, ZNF655, ZNF700, ZNF721, ZNF789, ZNF827, ZNF83

Column: pone.0064868.s002.xlsx-Table_7-Signature_92_Genes_up_in_HRS_v_centrocyte_n_1747_up_in_LCL_v_GC_B_cells_n_2084_down_by_IL4_n_484
Genes (89): ADGRE1, ANXA2, APOL3, ATF3, BBIP1, BCL2L14, BHLHE40, BLVRA, CCL4, CCND2, CCR7, CD274, CDKN1A, CFLAR, CYFIP1, DDIT4, DTX3L, DUSP4, ETV6, FBXO6, FLOT1, GIMAP6, GLUL, GNA15, GNPDA1, HAVCR2, HDGFL3, IFI30, IFI35, IFI6, IFIT3, IFITM1, IFITM2, IFITM3, IL1R2, IL2RB, IL6R, IPCEF1, IRF2BP2, ISG15, KDSR, KSR1, LACTB, LAG3, LAMP3, LAP3, LGALS3, LGMN, LITAF, LUZP1, MAFF, MB21D2, MSRB2, MT1X, MVP, MYC, NOL3, OASL, OPTN, OXNAD1, PAM, PERP, PLGRKT, PPIF, PSME2, RAB13, RBCK1, RHEBL1, RORA, SAMHD1, SLAMF1, SLAMF7, SNX9, SOCS2, SPATS2L, SQOR, SRGN, STAT1, STAT3, TAP1, TNFRSF1A, TNFRSF1B, TNFSF13B, TNIK, TRAF1, UBE2L6, WARS1, ZBTB32, ZNRF1

Column: pone.0064868.s002.xlsx-Table_7-Vockerodt_et_al_Genes_increased_by_LMP1_in_GC_B_cells_Limma_p_0_01_n_694
Genes (634): ABCC4, ABCE1, ABCF2, ABTB2, ACBD6, ACHE, ACKR3, ACSL1, ACSL5, ACTR3, ACTR3B, ADAM12, ADAM8, ADAM9, ADAT2, ADCY3, ADM5, AGPAT3, AGPAT5, AHCY, AIMP2, AKAP1, AKT3, ALCAM, ALDH1L2, ALYREF, ANKLE2, ANP32A, ANXA5, AP1S3, APOE, ARHGAP31, ARHGEF2, ARID5A, ARL5B, ARL8B, ARMC10, ARVCF, ASAP1, ASS1, ASXL1, ATF3, ATP11A, ATP1A1, ATP1B3, ATP2B1, ATP6V0A2, B4GALT1, BAG3, BATF, BATF3, BCAT1, BCL2, BCL2A1, BCL2L1, BHLHE40, BID, BIRC2, BMAL2, BMP6, BOP1, BRI3, BRIX1, BTF3L4, C2CD2, C3orf52, C4orf46, CACNA1D, CACNA1E, CALML4, CAMK4, CAMKK2, CAMTA1, CAPN2, CAV1, CBX6, CCDC124, CCDC126, CCDC50, CCDC6, CCDC86, CCL17, CCL22, CCL5, CCND1, CCR7, CCSER2, CD200, CD274, CD302, CD40, CD44, CD55, CD58, CD70, CD80, CD86, CDK6, CDK7, CEP135, CEP19, CEP78, CERS4, CFAP43, CFAP46, CFDP1, CFLAR, CFP, CHD2, CHST7, CKB, CLCF1, CLCN5, CMSS1, COA7, COCH, CRACD, CREB5, CREBRF, CRIP1, CSRP2, CSTB, CSTF2T, CTH, CTU2, CXCL8, CYB561, CYB5A, CYB5D1, CYB5R2, CYRIA, CYS1, DBI, DCBLD1, DDR1, DDX20, DDX21, DDX31, DENND4A, DENND4C, DENND5A, DGAT2, DGKH, DHRS13, DHX33, DHX9, DNAAF5, DNAJA2, DOCK10, DOT1L, DPH2, DPP7, DRAM1, DUSP10, DUSP22, DUSP4, E2F7, EBI3, ECE1, ECE2, EEA1, EIF3B, EIF3C, EIF3M, EIF4A1, EIF4E, EIF5A, EIF5A2, ELL2, ELOA, ENO1, ENOSF1, ENSA, EPB41L4A, EPB41L4B, EPM2AIP1, ETV6, EYA4, FAF1, FAM171A1, FAM241A, FAM78B, FAS, FBN1, FBRSL1, FERMT2, FKBP4, FLCN, FLNA, FLVCR2, FMNL3, FNBP1, FNDC3B, FOXP1, FSCN1, FSD1L, FYTTD1, FZD5, GABPB1, GADD45A, GADD45B, GALC, GART, GCFC2, GEM, GEMIN5, GINM1, GK3, GLRX3, GLT8D1, GNG4, GNG8, GNL3, GOLIM4, GOPC, GPHN, GPR132, GPR183, GPR55, GSPT1, GTF3C4, HILPDA, HK2, HSP90B1, HSPA1A, HSPA6, HSPA9, HUNK, HUS1, HYOU1, ICAM1, ID2, IER3, IFFO2, IFRD1, IFRD2, IGSF3, IL13RA1, IL1A, IL23A, IL2RA, IL6R, ILKAP, INSIG1, INSM1, IPO4, IPO5, IRF2BP2, IRF4, JADE3, JPH4, JUNB, KCNMA1, KCNN4, KDM2B, KDM6B, KHDRBS3, KIF13A, KIF13B, KIF26B, KIF3B, KLF5, KLHL21, KLHL23, KYNU, LACC1, LACTB, LAMP3, LAMTOR3, LAPTM4B, LARP1B, LARP4, LARS1, LEF1, LIG3, LITAF, LMNA, LMNB2, LRCH3, LRRC32, LRRC58, LRRC66, LSAMP, LSP1, LTA, LTV1, LYAR, LYRM4, MACF1, MACIR, MACROH2A1, MAFF, MAML2, MAP3K5, MAPK13, MAPK6, MAPKAP1, MARCKS, MAT2A, MATR3, MCCC2, MELTF, MEST, MET, METTL1, MFSD2A, MGLL, MICU3, MIIP, MMD, MREG, MRPS28, MRTO4, MS4A12, MTERF2, MTFP1, MTFR1, MTHFD1L, MTMR4, MTMR9, MTPAP, MYB, MYBBP1A, MYC, MYO1C, MYO7A, NAA15, NAMPT, NAP1L1, NBEAL2, NCF2, NCK2, NCKAP1, NCOR2, NDE1, NDUFAF2, NDUFAF8, NEDD4L, NETO2, NFKB1, NFKB2, NFKBIA, NFKBID, NFKBIZ, NIBAN1, NID1, NIFK, NINJ1, NIPAL4, NLN, NME1, NOC2L, NOC3L, NOM1, NOP14, NOP16, NOP2, NOP56, NPR1, NRAS, NRIP1, NRP2, NT5DC3, NUDT15, NUP35, NUP58, NUS1, OTULIN, OXTR, PACSIN3, PAICS, PAK1IP1, PAM, PAQR8, PBX4, PDCD5, PDE4DIP, PDE8A, PDSS1, PERP, PES1, PEX7, PFAS, PHACTR1, PHYH, PIGW, PIK3CD, PIK3R5, PIM3, PIP5K1B, PLA1A, PLAGL1, PLAGL2, PLD6, PLEC, PLEK, PLXNC1, PNO1, POLR1B, POLR3G, POLR3H, POTEM, PPA2, PPARA, PPAT, PPM1A, PPP1R14B, PPP1R15A, PPP1R15B, PPP1R9B, PPP2R2D, PPRC1, PRDX4, PREX1, PRG2, PRKDC, PRMT1, PRMT2IP, PRMT3, PROSER2, PRRG4, PRRT3, PSME3, PSPH, PTGER4, PTGIR, PTGS2, PTP4A3, PUM3, PUS1, PUS7, PXDC1, PYCR1, QSER1, QTRT1, RAB12, RAB21, RAB29, RAB31, RAB8B, RABGAP1L, RANBP10, RANBP2, RAP2A, RAPH1, RCL1, RCN1, RDX, REL, RFFL, RHBDL3, RHEBL1, RHOBTB3, RHOF, RIOX2, RPF2, RPL27A, RPLP2, RPP40, RPS27A, RPS5, RPS6KA1, RRAGC, RRP12, RRP1B, RRS1, RSL1D1, RSPH1, RUFY3, RXRA, SAMSN1, SCFD2, SEC11C, SEC61A2, SECISBP2, SEL1L, SEMA4C, SERBP1, SETD6, SGCB, SGPP2, SHB, SHE, SIGMAR1, SINHCAF, SIRPA, SLAMF1, SLAMF7, SLC16A1, SLC16A9, SLC20A1, SLC22A1, SLC25A13, SLC25A43, SLC35B2, SLC35F2, SLC38A2, SLC39A14, SLC43A3, SLC6A6, SLC75A1, SLC7A1, SLC7A11, SLC8A3, SLC9A7, SLK, SMAD7, SNAPC4, SNN, SNX11, SNX9, SOCS2, SOCS3, SOD2, SORD, SPHK1, SPNS1, SRC, SRFBP1, SRGN, SRI, SRM, SRPK1, SRPRB, SRR, SRSF3, SRXN1, SSTR2, STAT5A, STC2, STK4, STOML1, SUMO4, SUN1, SYNPO, TAB2, TAGLN2, TBC1D10A, TBL3, TCF7L2, TCFL5, TES, TESC, TET3, TFAM, TFEC, TGFBR1, THADA, THOP1, TIFA, TIMM9, TIMP1, TJP1, TJP2, TLCD1, TMEM181, TMEM184C, TMEM38B, TMEM39A, TMEM88, TMOD1, TMOD2, TNFAIP2, TNFAIP3, TNFRSF14, TNFRSF18, TNFRSF4, TNFRSF8, TNIP2, TOMM22, TOMM40, TP53BP2, TPCN2, TRAF1, TRAF4, TRAP1, TRIM2, TRIP10, TRMT6, TRPM7, TSEN15, TSEN2, TSPAN33, TSR1, TUBB2A, TUBB2B, TVP23A, TXN, UBE2W, UCK2, UPP1, USP12, USP36, USP48, UTP20, UTP25, UXS1, VARS2, VDAC1, VEGFA, VIM, VLDLR, VWA8, WDR12, WDR3, WDR35, WDR36, WDR4, WDR43, WDR59, WDR91, WRN, XPO4, XPO5, YBX3, YES1, YJU2, YWHAE, ZBED3, ZBTB10, ZBTB32, ZBTB43, ZC3H12C, ZDHHC13, ZFP1, ZFTA, ZFY, ZNF202, ZNF239, ZNF267, ZNF276, ZNF485, ZNF529, ZSCAN2

Column: pone.0064868.s002.xlsx-Table_7-Vockerodt_et_al_Genes_increased_by_LMP2A_in_GC_B_cells_Limma_p_0_01_FC_1_5_n_79
Genes (74): ABCB4, AKAP12, BEX1, BHLHE40, BTN2A2, C8orf33, CA8, CAMTA1, CCL4, CD109, CIITA, CTTN, EGR1, EGR2, FOXA1, G0S2, GEM, GJA3, GNPDA1, GPNMB, GSTA4, HLA-DPA1, HLA-DQB1, HLA-DRB4, HOMER1, HS3ST3B1, IL1R1, KCTD12, KIF23, LAPTM4B, LDLRAD4, LONRF3, LY9, MACIR, MAP2K6, MET, METRNL, MGLL, MRTO4, NIFK, NOP16, PAK1IP1, PDGFA, PDGFD, PHACTR1, PLPP3, PNO1, PPP1R17, PRKCH, PRXL2A, PTGS1, PTPN6, RAPH1, RASGRF1, RGS16, RHOBTB3, RRAGD, SACS, SAMD15, SERPINE2, SLAMF7, SLC20A1, SLC35G2, SNAP25, TAC1, TBC1D7, THRB, TMEM70, TNFSF11, TPRG1, TSPYL5, UPP1, ZC3H12C, ZNF485

Column: pone.0064868.s002.xlsx-Table_7-overlap_of_signature_92_genes_with_LMP1_only_n_24
Genes (22): ATF3, CCR7, CD274, CFLAR, DUSP4, ETV6, IL6R, IRF2BP2, LACTB, LAMP3, LITAF, MAFF, MYC, PAM, PERP, RHEBL1, SLAMF1, SNX9, SOCS2, SRGN, TRAF1, ZBTB32
